Source: Rummagene, which extracts columns of genes from supplementary tables. Genes are given as human symbols even where the study used another organism, and not in the table's order.

Genes (16): ACOX1, AZGP1, C3, CEP250, DCD, FGB, H3C1, HERC1, HP, PDCD4, RBM15, SHB, SPTAN1, TF, TSG101, TTR
Column: fphys-13-813447.nxml--Gene_name
Caption: **Table 3**  Differentially expressed protein spots from 2D-GE identified by LC-MS/MS AnalysisTFDCDTcr−alphaFGBCEP250HERC1HPC3AZGP1TTRSPTAN1ACOX1RBM15Tcr-alphaH3C1SHBPDCD4TSG101

Paper: PMC8964093
